Paper: PMC8540020
Gene lists read by software from the paper's tables and supplementary files (Rummagene). Names were converted to human gene symbols, whatever the organism studied; row order is not kept.

Column: polymers-13-03567.nxml--Materials; polymers-13-03567.nxml--Sample
Caption: temperature (T0), respectively. The calculated surface tension according to Equation (4) is provided in **Table 4**  Calculated surface tension for vHDPE, vPP and compatibilizers at 240 °CvHDPEvPPC1C2C3C4C5C6
Genes (5): C2, C3, C4A, C5, C6
